Source: Rummagene, which extracts columns of genes from supplementary tables. Genes are given as human symbols even where the study used another organism, and not in the table's order.

Genes (95): SRP72, CHEK2, GLS, ATXN3, EPHB4, PKP2, ACADL, PAX2, SCN2A, GREM1, HLCS, OFD1, ZNF526, NLRP12, ABCD1, CSGALNACT1, KIAA0753, DDHD2, TYR, ANKRD11, HTT, MAGEL2, TRIP11, ACADM, RASA1, TTC21B, FXN, CENPE, CSNK2A1, SLC47A1, GBA1, NDUFS3, MBD6, FANCA, WFS1, CYP4F22, PHF1, RFC1, ATXN7, FANCC, HFE, ATG7, SGCE, SORD, NPHP3, STRC, KRT9, KIF14, MUTYH, PNPT1, SBDS, MECP2, TBCD, TRHR, SNX14, FBXW4, DNAI2, DMPK, RBM8A, TBXT, LAMA5, COQ8A, HBB, FMR1, KCNH5, KIF26A, MSH6, BPTF, RB1, ABCC6, PKD1, ATXN1, CNTNAP2, MSH2, CUL7, BTD, TSEN2, BRCA1, PAX6, FTO, MSH3, ABAT, SPG11, PROS1, AUH, FOXL2, ALOXE3, HNF1B, AFG3L2, ZFYVE26, DAAM2, ATM, CACNA1A, MAN2C1, FGF14
Column: Table2.xlsx-Sheet1-Gene_s

Paper: PMC12082127
